Gene lists read by software from the paper's tables and supplementary files (Rummagene). Names were converted to human gene symbols, whatever the organism studied; row order is not kept.

Genes (14): FGFR3 FGF21 STAT6 SLC25A24 KCNG4 KCNB1 NETO2 STAT1 KCNT2 GFAP SLC8A3 MAPK1 JAK3 AVIL
Column: cells-09-00619.nxml--Gene
Caption: derived from the previous ClueGO graph; it presents the proposed key proteins (summarized in **Table 3**)  Proteins involved in the proposed VPA induction pathway of neural differentiation of ADSCsSTAT1SLC25A24FGF21AVILKCNT2MAPK1NETO2JAK3SLC8A3STAT6GFAPKCNB1KCNG4FGFR3

Paper: PMC7140408
